Paper: PMC6978703
Source: Rummagene, which extracts columns of genes from supplementary tables. Genes are given as human symbols even where the study used another organism, and not in the table's order.

Column: fonc-09-01469.nxml--Protein_name
Caption: interacting, which are shown in Supplementary Figure 7, and the residues are reported in **Table 2**  Ligand interactions of strophanthidin with various cell signaling proteins from different pathways and the residues which are forming hydrogen bonds along with amino acids at 4-Å distanceSTAT3Cdk4PARPCHK2P38 alphaNF-KβMEK1CHK1Bcl-2
Genes (5): BCL2, CHEK1, CHEK2, MAP2K1, STAT3
